Paper: PMC6599150
Source: Rummagene, which extracts columns of genes from supplementary tables. Genes are given as human symbols even where the study used another organism, and not in the table's order.

Column: pgen.1008214.s009.docx-0-Gene
Caption: Real-time PCR primers.(DOCX)  Click here for additional data file
Genes (33): A2M, ADORA2A, AVP, AVPR1A, BDNF, CCK, CHRM1, CRH, CRHR1, DAO, DRD1, FEV, GABRA6, GRIK1, HCRTR1, HOMER1, MAPK1, NPY, NPY1R, NR2E1, NTRK2, OXT, OXTR, PDYN, PENK, RASD2, SLC17A7, SLC1A6, SLC6A2, SLC6A4, SNAP91, TPH2, UCN3
